Source: Rummagene, which extracts columns of genes from supplementary tables. Genes are given as human symbols even where the study used another organism, and not in the table's order.

Genes (45): ACSL1 CBFA2T3 CFL2 CKM COL2A1 CXCL9 DMTN DUS1L DYDC1 EDN1 EEF1A1 EIF2AK4 ELP4 EML1 FCGR1A GAL HK1 HOXA9 HOXD8 HSP90B1 IGF2 IL36G KANK3 KCNK5 LSM7 MAFA MDH2 MRAP OR6A2 POLR2M RANBP9 RELA RGS16 SARDH SCN1B SORCS2 SOX12 SPRED3 SULT1A3 THAP8 TMEM38B TMOD3 TSPAN32 TTC29 UCHL1
Column: EMS117977-supplement-Supplementary_Data2.xlsx-6235_preselected_GeneSets-Unnamed_883
Caption: run the final BubbleMap analysis, we used a total of 24 selected gene sets (**Supplementary Data 2**)

Genes (42): AGTR2 AKAP7 ALDH1L2 ALOXE3 AOPEP BATF3 BMP7 CEP97 CLIP1 DUOX2 ELK1 FN1 GPR4 HHAT IL1RN KCNJ4 LILRB1 LRP8 MOS MRAS NDUFC2 NUP62 PALS1 PIKFYVE PLAAT3 PLTP POLD4 RAB11FIP5 RAC2 RGS20 RPGRIP1L SEH1L SET SLC30A3 STIM1 TAFA1 TFB2M TIAL1 TICAM1 TNF TTC12 ZNF516
Column: EMS117977-supplement-Supplementary_Data2.xlsx-6235_preselected_GeneSets-Unnamed_884
Caption: run the final BubbleMap analysis, we used a total of 24 selected gene sets (**Supplementary Data 2**)

Genes (45): ACMSD ANKS6 AP3D1 BCO2 C3AR1 CDIPT CERK CNTF CTH CYP24A1 DCDC2B DDAH2 DDN DNAJB14 F2R FBXO46 GK HLA-DOB HMGN3 IL2 ITPA KLK10 KRTAP13-4 LAT MAPK3 MCM4 MECR MTMR2 MTPN NOL4 NPFF PTTG1 SASH1 SH3TC2 SIRT2 SKIL SLC16A13 SRSF5 ST3GAL5 TAFA2 TMEM184B TP63 UBD YTHDF2 ZBTB46
Column: EMS117977-supplement-Supplementary_Data2.xlsx-6235_preselected_GeneSets-Unnamed_885
Caption: run the final BubbleMap analysis, we used a total of 24 selected gene sets (**Supplementary Data 2**)

Genes (44): AATF ADRA1D ALKBH2 BMI1 CCDC80 CD70 CHRNA9 DCP1A EGR2 HARS2 HCFC1 IL20 ITGA5 IYD JUP KRTAP13-3 KYAT3 LAMP2 MAN1A1 MRPL23 NDUFB6 NTRK3 PDE8B PKD2L1 PSMB1 PTPRC QTRT2 RNF135 RUNX1 SCFD1 SHC3 SIX5 SLC36A1 SMC6 SRPK2 ST6GALNAC6 TAC1 TMEM126B TTC19 TUBB VAMP8 ZIC4 ZMAT3 ZNF175
Column: EMS117977-supplement-Supplementary_Data2.xlsx-6235_preselected_GeneSets-Unnamed_886
Caption: run the final BubbleMap analysis, we used a total of 24 selected gene sets (**Supplementary Data 2**)

Genes (44): ACY3 ALDH1L1 ANXA7 AP1S3 AXL BSG BSPH1 CD79A CDV3 CPD CSF3 CTCF DIXDC1 FYN GAB2 GBP2 H3C12 HBP1 HCK HIPK1 IL22 INVS ITGA8 LHX2 MT2A MX1 NDUFAF2 NFKB1 NRXN2 PAF1 PDE4A PLB1 PTCH2 RAB11FIP5 SHFL SLC15A1 SLC23A2 SMIM5 ST8SIA6 TTPA VAMP3 VDAC1 VEGFB ZIC5
Column: EMS117977-supplement-Supplementary_Data2.xlsx-6235_preselected_GeneSets-Unnamed_887
Caption: run the final BubbleMap analysis, we used a total of 24 selected gene sets (**Supplementary Data 2**)

Genes (42): AAR2 ABHD18 ALDH3B1 ATXN7L2 BCL9L CACNA1G CASP3 CFL1 DAPK2 DIXDC1 FABP1 GADD45GIP1 GBA1 GPT2 HLA-F IFNA10 IL23A INPP5F LDHB LYPLA2 NAIP NLRX1 P3H3 PEX3 PLA2G4C PTPN2 RUNX3 S1PR4 SCFD2 SLC38A3 SLITRK6 SORBS2 SOSTDC1 SOX21 STAP1 TFAP2C TNFSF11 TOR1A UCN UQCRC1 VAV3 WTAP
Column: EMS117977-supplement-Supplementary_Data2.xlsx-6235_preselected_GeneSets-Unnamed_888
Caption: run the final BubbleMap analysis, we used a total of 24 selected gene sets (**Supplementary Data 2**)

Genes (43): ABHD17B ACTR2 ADAMTS18 BCAS3 CACNA1E CAMK2N1 CDK5 CHST3 CLDN7 CRAT CYCS DLAT EWSR1 FADS3 GATA3 IL24 IMP4 MIF MPP2 MRE11 MRPL40 NOC2L ODAD1 OXT PLIN3 POLDIP2 PRELID1 PSD PTCHD1 RARB RELB RGS11 RIPK4 RUSC1 SCARA5 STAT4 TRIM25 TSLP TUT4 VAMP1 VGF VPS37D ZDHHC8
Column: EMS117977-supplement-Supplementary_Data2.xlsx-6235_preselected_GeneSets-Unnamed_889
Caption: run the final BubbleMap analysis, we used a total of 24 selected gene sets (**Supplementary Data 2**)

Genes (42): ATOSA ATP5MF ATP6V1G2 CAB39 CHRNA1 COL4A5 COX4I2 COX7B CR1 DNAJC14 EDC4 EFNA5 ERGIC1 FADS3 GDPD1 GLRX2 GRAP2 HTN1 IFNAR1 IL25 LMTK3 LUM MAPK8 MICOS13 MTOR NIPBL NR6A1 NRXN3 PCSK1N PIK3CG PLBD1 PRDX1 RGS9 RNF19A SH3GLB2 SLC12A5 SLC16A3 SPEF1 STBD1 TLR4 UNC13A ZNF830
Column: EMS117977-supplement-Supplementary_Data2.xlsx-6235_preselected_GeneSets-Unnamed_890
Caption: run the final BubbleMap analysis, we used a total of 24 selected gene sets (**Supplementary Data 2**)

Genes (43): ADCY5 ANXA3 ATP2B2 BCR BTG3 CLN3 CXCL12 DHODH DTNA EIF2B4 EPHB1 FEV GALR2 GAPDH GGA1 GK2 GOT1 HLA-DRB1 HSD11B1 IL26 ING3 INPP5D INTS11 IPO7 KCNC2 MAFF MAMSTR MTSS1 NR2F6 PDPK1 PHKA1 PRRX1 SERPINF1 SKAP2 SLC25A4 SOX14 STK32C SYNJ1 TRMU UCN WNT5A XPO7 ZP1
Column: EMS117977-supplement-Supplementary_Data2.xlsx-6235_preselected_GeneSets-Unnamed_891
Caption: run the final BubbleMap analysis, we used a total of 24 selected gene sets (**Supplementary Data 2**)

Genes (43): ALOX12B APLN C1orf210 CACNA1D CD74 CHI3L1 COPA CXCL14 DUSP6 FASTKD4 FGD6 FRY GNAI2 HCAR3 IFI30 IL3 KLK8 KRTAP13-1 LIPA MDK MOB3C MRPL55 MYL1 NLRP4 OCIAD2 PDE4D PIGW PITX2 PLA2G4A PRRX2 PTRH1 RARRES2 RASIP1 RPS3 RSPH14 SGK1 SLC17A9 SLC5A1 SSNA1 STC1 STK39 THRA YES1
Column: EMS117977-supplement-Supplementary_Data2.xlsx-6235_preselected_GeneSets-Unnamed_892
Caption: run the final BubbleMap analysis, we used a total of 24 selected gene sets (**Supplementary Data 2**)

Genes (43): ALOXE3 ARNT ATP6V0C AXIN2 CACNA1A CALN1 CCK CPNE4 CYGB ENTREP3 F11 FPGS GABRB1 GCSAM GJB2 GPR146 GSS IL34 IPO13 LBP LDB1 MRPL40 NDUFS5 NMNAT1 ONECUT2 P2RY1 PCBP2 PDCD11 PTPN18 SEC24D SIRT4 SPOCK2 SSTR3 ST3GAL3 SUMO2 TEAD2 TMED5 TMPRSS11B TRIM2 TXNDC17 WDFY1 WWOX ZDHHC2
Column: EMS117977-supplement-Supplementary_Data2.xlsx-6235_preselected_GeneSets-Unnamed_893
Caption: run the final BubbleMap analysis, we used a total of 24 selected gene sets (**Supplementary Data 2**)

Genes (44): ACSM6 AMOTL2 ATP2B1 BCL2A1 BTD CACNG5 CALD1 CAPN3 CCKAR CCL3L3 CD8A CLASP1 CPNE5 DAB2IP DNAJB9 FIG4 IL15RA IL4 KRT33B KYNU LDB3 MEIS2 MSL3 MYD88 NCOA4 OGFOD2 PACRGL PAPSS1 PLA2G4A PLCB1 PPP1CA PPP1R15B PPP1R3C RAD50 RFTN1 SAP30 SLC17A7 SLC36A1 SOX5 STRIP2 TBX4 TIMM8B TIPARP UACA
Column: EMS117977-supplement-Supplementary_Data2.xlsx-6235_preselected_GeneSets-Unnamed_894
Caption: run the final BubbleMap analysis, we used a total of 24 selected gene sets (**Supplementary Data 2**)

Genes (43): ADH6 ALG3 ARRB1 CCKBR CDK18 CENPO CMKLR1 DEDD DES DHCR24 ETNPPL FN3K GADL1 GARNL3 GLOD4 HERPUD1 IL5 ILF3 INHA KAZN KPNA1 NCAPD2 NMT2 P2RY4 PODN PRADC1 PRDX5 PRKDC PROP1 SAMM50 SNX9 SPNS2 STX1B STXBP6 SUCLG1 TAF7 TINAG TOP2B TRMT1 TRRAP TULP1 UQCRFS1 ZFHX4
Column: EMS117977-supplement-Supplementary_Data2.xlsx-6235_preselected_GeneSets-Unnamed_895
Caption: run the final BubbleMap analysis, we used a total of 24 selected gene sets (**Supplementary Data 2**)

Genes (44): ADAM10 ALAD ALDH9A1 ATP6V0B CCDC126 CFAP65 CTSF DDOST DNAJA1 EIF4G2 ELOVL7 FAM131B FKBP1A FOXD1 GMEB2 HNMT HOXB3 IFNA2 IFT20 IL6 ITPR1 KCTD12 KRTAP11-1 MRPS14 MYOM1 NDNF NDUFA7 NFIX NKX2-8 NUP210 OTUD5 PAQR3 PER1 PML PTGIS RUSC1 SNTG1 SNX1 SREBF2 STYXL1 TGFBRAP1 TMEM258 TSKS WNT3A
Column: EMS117977-supplement-Supplementary_Data2.xlsx-6235_preselected_GeneSets-Unnamed_896
Caption: run the final BubbleMap analysis, we used a total of 24 selected gene sets (**Supplementary Data 2**)

Genes (43): AGT ALDOC ALOX5 ASAH2 ATP6V0E1 ATP6V0E2 C8B CAPRIN2 CRAT CSNK1G3 ELANE EMC10 EPS8 FGD3 GTF2A1 HS3ST3A1 IFNA14 IL7 LTBR MT1B N4BP3 NSUN2 OSM PIM1 PIP5K1B POLR3C PPP1R12B PRICKLE1 PSD S100A6 SHFL SLK SPTLC2 SRF SUCLG1 SUCNR1 SYT2 TARBP1 TCF7L2 TNRC6C UST UVSSA ZNRF2
Column: EMS117977-supplement-Supplementary_Data2.xlsx-6235_preselected_GeneSets-Unnamed_897
Caption: run the final BubbleMap analysis, we used a total of 24 selected gene sets (**Supplementary Data 2**)

Genes (44): AKAP9 ARPC3 ASPDH ATXN7L2 BFSP1 CAVIN2 CDX2 CHRNB2 CREM CTCF DBNDD2 DEFA5 DNA2 EPHX1 FAP GPC6 HID1 HOXB6 HSD17B13 IL9 KALRN KCNE5 KCNJ3 LRSAM1 MAOB MEST MINK1 NIPAL4 PLXDC1 PROX1 PSMA7 RGS7 RNPEPL1 RPLP0 SLC1A3 SLC25A5 SMYD2 SNCA SRC STAT3 SULF2 TMEM147 TMEM164 TTC38
Column: EMS117977-supplement-Supplementary_Data2.xlsx-6235_preselected_GeneSets-Unnamed_898
Caption: run the final BubbleMap analysis, we used a total of 24 selected gene sets (**Supplementary Data 2**)

Genes (43): ABCB9 AKT1 B3GALT6 CA2 CARNMT1 CD9 CDC5L CNBP CNTNAP2 COASY COPG2 CPNE1 CTSB DRAM1 ELP5 ERCC6L2 F2RL3 FEN1 GALNT14 GLRA1 HCK HOXA3 INHA ITGAL KLK15 KRT14 LTAP1 NDUFA13 NFE2L1 NRK OCEL1 PIM2 PINK1 POLR3E PRDX2 SF1 SH3GLB2 SMPD1 SNCA SPR SULT1A1 ZDHHC8 ZNF407
Column: EMS117977-supplement-Supplementary_Data2.xlsx-6235_preselected_GeneSets-Unnamed_899
Caption: run the final BubbleMap analysis, we used a total of 24 selected gene sets (**Supplementary Data 2**)

Genes (42): AKIRIN2 ALDH1B1 ATP1B2 CCL11 CCN4 CHMP3 DPY30 EFS FBXW7 FES GNB3 GUCY2D HDAC5 HNRNPU HOXA4 HSPH1 INHBA JPH2 KCNJ11 KCTD15 KHDRBS1 KLK13 LAMP2 PDYN PGK1 PICK1 PNP POLR3D PTCHD1 PTPRZ1 RDH13 RHOA RPAIN SACS SLC25A25 SOX18 STAP1 SUSD2 TAAR5 TGFBR2 TLR4 ZNRF2
Column: EMS117977-supplement-Supplementary_Data2.xlsx-6235_preselected_GeneSets-Unnamed_900
Caption: run the final BubbleMap analysis, we used a total of 24 selected gene sets (**Supplementary Data 2**)

Genes (40): ACSL4 ARHGEF1 ARK2N ARRB1 BFSP2 CD6 CDH1 CTSG CTU1 DDX5 DYNC2LI1 EEF1A2 GPC4 HAND2 HECTD2 IGFBP3 INHBB ISCA1 ITGB1 NFIL3 NKX2-1 PLA2G4A PTPRE RNPEP SCAI SCARB1 SDCBP2 SEC11C SLC25A1 SPPL3 SUSD4 SYT5 TAF13 TAFA1 TBR1 TGFB1 TIPE2 TLCD5 TTC5 ZBTB1
Column: EMS117977-supplement-Supplementary_Data2.xlsx-6235_preselected_GeneSets-Unnamed_901
Caption: run the final BubbleMap analysis, we used a total of 24 selected gene sets (**Supplementary Data 2**)

Genes (39): AKT3 B3GALT4 BMP4 BNC2 C1QBP C3orf80 CABLES1 CAMKK2 COX8C CTNNB1 CTPS2 DENND2B DGKI FRMD4A GALE GTF2B HAUS4 INHBC KRT1 LIM2 LY6E MB MRPL27 MT1M NR4A1 PIK3R3 POLE3 RFWD3 ROGDI SACM1L SLC25A42 SORL1 STING1 STX2 SVIP TBK1 TMEM69 ZACN ZFHX3
Column: EMS117977-supplement-Supplementary_Data2.xlsx-6235_preselected_GeneSets-Unnamed_902
Caption: run the final BubbleMap analysis, we used a total of 24 selected gene sets (**Supplementary Data 2**)

Genes (41): AQP5 ATG7 ATP5F1D AWAT1 B3GAT3 C5orf22 CCDC92 CCL17 CD200R1 CDK9 DDX3X DTYMK EEF1A1 GPC2 GYG1 HSPE1 INHBE LPAR2 MITF MYLK NRXN1 PDPR PPP1R12A PTH2R RAB33A RAB34 RASGEF1B SIGLEC5 SLC25A11 TBC1D30 TEAD2 TM2D2 TNC TNFRSF21 TPR TRPM4 TSR1 U2AF2 UBE2I VKORC1L1 ZIC1
Column: EMS117977-supplement-Supplementary_Data2.xlsx-6235_preselected_GeneSets-Unnamed_903
Caption: run the final BubbleMap analysis, we used a total of 24 selected gene sets (**Supplementary Data 2**)

Genes (43): ACTB AMOTL2 ARHGEF2 B4GALNT1 BMI1 BPNT1 C2 C9orf85 CRK CSHL1 CXCL9 DNAJA3 DNAJB4 FNTB GMFG HAS1 HEY1 HNRNPDL HOXB3 INS MIDEAS MMACHC MTCP1 MYB NDUFB8 NEDD4 NEUROD1 NFYC NR4A3 OVOL1 POU3F4 PPARGC1B PRSS27 PRTN3 SASH1 SCNN1A SDHB SNIP1 SREBF2 TBC1D4 TP53I3 UQCC3 VLDLR
Column: EMS117977-supplement-Supplementary_Data2.xlsx-6235_preselected_GeneSets-Unnamed_904
Caption: run the final BubbleMap analysis, we used a total of 24 selected gene sets (**Supplementary Data 2**)

Genes (41): ABCC4 AGT CALR CDC73 CISD1 CSK CSPG5 DUOXA2 ECI1 HPCA IL18 INS-IGF2 IRF3 ITGA5 JAGN1 JUN KRTAP11-1 LYST MC2R MED27 MRPL21 MTAP NDUFA5 NRP2 P2RX5 PRKACB PTPN23 PTRH2 RAB11FIP5 RAMP2 RANBP3 SH2D2A SH3GL3 SLC25A19 SSX2IP TAAR2 TBC1D9 TMEM39A TNFRSF19 UBR3 ZNF415
Column: EMS117977-supplement-Supplementary_Data2.xlsx-6235_preselected_GeneSets-Unnamed_905
Caption: run the final BubbleMap analysis, we used a total of 24 selected gene sets (**Supplementary Data 2**)

Genes (42): ABHD17B ACTN2 AKIRIN2 ARHGEF4 AZIN1 CCL3 CMA1 CRKL CT55 CXADR DEAF1 DMD DNAJC15 GH1 GPR55 HADH INSIG2 INSL3 NOL4 P2RX4 PDLIM1 PITPNM1 PKD2 POU3F3 RBM19 SCIN SDF2L1 SLC2A1 SOX18 TAF9 TBKBP1 TLR7 TPM2 TRAF5 TRAK2 TRIM8 TRMT10C TRMT2B TRPM8 WDFY2 ZFAND6 ZNF677
Column: EMS117977-supplement-Supplementary_Data2.xlsx-6235_preselected_GeneSets-Unnamed_906
Caption: run the final BubbleMap analysis, we used a total of 24 selected gene sets (**Supplementary Data 2**)

Genes (41): ACADS ANXA8 ASH1L ATP6V0D1 BDKRB1 CERS5 CFAP300 CLDN19 COPS4 COX6C CRNKL1 CTNNB1 DCLRE1B E2F1 EGR3 GCDH H3C3 HCRTR1 HIVEP3 HNRNPA2B1 INSL5 KIZ LURAP1L MED26 NLN NLRP12 OGG1 PDGFRA PIGZ PLN POU3F2 PTGIS RGS12 RHOA S1PR2 SLC25A32 TBX21 TLR3 TRPM7 UBC VDAC3
Column: EMS117977-supplement-Supplementary_Data2.xlsx-6235_preselected_GeneSets-Unnamed_907
Caption: run the final BubbleMap analysis, we used a total of 24 selected gene sets (**Supplementary Data 2**)

Genes (43): AGO4 ANGPT1 AP1S3 AP2S1 ATP6V0E1 CGN CRTAM DLG3 EGR2 FCER1A GABARAPL1 GLP2R GPT GUSB H3C4 HOXB7 ING1 INSL6 LILRB5 MRPL36 MYBPH NDUFA8 NDUFS3 NDUFV3 NEUROD6 NOC4L OTX2 PALB2 PPIC PRRX1 PTPRN2 RAC2 RCN1 SH3KBP1 SLC1A2 SLC35F6 SLC3A1 SNU13 TBX3 TENT5A TNFRSF11A UNC119 ZC3H12A
Column: EMS117977-supplement-Supplementary_Data2.xlsx-6235_preselected_GeneSets-Unnamed_908
Caption: run the final BubbleMap analysis, we used a total of 24 selected gene sets (**Supplementary Data 2**)

Genes (43): ABL1 ACOT7 ANTKMT CHCHD2 CMTM3 CRACR2B FABP1 FAM110D FUZ GJB7 HTR5A IFNB1 ILDR1 INPP5F INTS2 ISM1 KLHDC8B KRT8 LAPTM4B MSH4 MYOF NLRP1 NPR1 NXN OPN4 OSGIN1 PAICS PAK6 PEX7 POLG2 PRKAA2 PRKCE PTPN11 RDH13 S100A6 SAMHD1 SGCD SLC5A1 SORD SOX13 SYNPO TBXAS1 UTP15
Column: EMS117977-supplement-Supplementary_Data2.xlsx-6235_preselected_GeneSets-Unnamed_909
Caption: run the final BubbleMap analysis, we used a total of 24 selected gene sets (**Supplementary Data 2**)

Genes (41): ABCC4 AP1G1 ATR BZW2 CCDC60 CLEC5A CLPP CNTROB COMT COQ5 ESR2 FAXC FGF19 FOXP1 GARIN4 GARIN5B GNG8 HS3ST3B1 HSPB1 ISM2 MMP13 NAV2 NCKAP5 NEK6 ORMDL2 PIK3R5 RAET1G RNF11 RNF121 RPRML RPTOR SDHC SLC5A10 SRRM4 ST3GAL2 STAR TCF7 TNFRSF10B TOMM70 ULK4 WASF2
Column: EMS117977-supplement-Supplementary_Data2.xlsx-6235_preselected_GeneSets-Unnamed_910
Caption: run the final BubbleMap analysis, we used a total of 24 selected gene sets (**Supplementary Data 2**)

Genes (42): ABAT ARHGAP6 ARHGEF6 CCN1 CDC42SE1 CDK5 CFAP47 COLEC12 DDX28 DLG2 DNAJB5 DRC5 EFNA5 ENO3 GAPDH GORAB GRB2 HOXB8 HSCB ITGAX KCNQ1 KITLG MTERF3 MTMR14 NDUFA5 NFKBIE NXN OAZ2 PLAUR PLCG1 PTAFR RAB3D SHISA7 SLC17A9 SLC34A2 SMAP2 SNX10 TAP2 TBC1D4 TELO2 TGFB1 ZNF75D
Column: EMS117977-supplement-Supplementary_Data2.xlsx-6235_preselected_GeneSets-Unnamed_911
Caption: run the final BubbleMap analysis, we used a total of 24 selected gene sets (**Supplementary Data 2**)

Genes (42): ATP1A1 ATP6V1G2 CBY1 CD27 CDK5 CETN1 CHST15 COQ10A EFNA4 ENAH ENTPD3 ERMP1 ERRFI1 F2R FGF14 FGFR3 GPN2 HMCN1 LEFTY1 MOSPD1 MRPL17 NEUROD1 NT5C3B OGFOD3 PADI4 PAK3 PGA3 PURG RAI1 ROCK2 SLC10A1 SLC15A3 SLC16A3 SNRNP25 SOX14 SPRY4 ST14 TNFRSF19 UBXN7 UROS WNT5A ZNF579
Column: EMS117977-supplement-Supplementary_Data2.xlsx-6235_preselected_GeneSets-Unnamed_912
Caption: run the final BubbleMap analysis, we used a total of 24 selected gene sets (**Supplementary Data 2**)

Genes (41): ABCC5 ADAM15 ADD3 ALOX5 ATP5IF1 BAHD1 C1QC CASP2 CNTNAP5 CPNE1 CYB5B DLEC1 DNAJC3 EHD1 ERG EXOG GABBR2 H3C12 IFNA5 LEFTY2 MORF4L2 MRPL16 MRPL24 NLRP9 PIKFYVE PPM1J PTPN18 PURA RAB38 RP2 SMDT1 SNCA SPRY4 SRSF6 STAP1 THBS1 TNFSF11 TRPM6 UFSP1 VASH2 YIPF3
Column: EMS117977-supplement-Supplementary_Data2.xlsx-6235_preselected_GeneSets-Unnamed_913
Caption: run the final BubbleMap analysis, we used a total of 24 selected gene sets (**Supplementary Data 2**)

Genes (42): AHCYL1 APOA4 ARHGEF9 ATP1A3 BBS1 CACNA2D2 CATSPER2 DUSP19 DUXA EP300 FAM76B FGF11 FGR GMIP GPR150 HIGD1B IVD LEAP2 LEP LIMK2 LRP1 MRPS25 MYO1C NIPAL3 NME1 NOPCHAP1 PAK1 PAK3 PTPN2 PUS7L RGR RGS6 SON SP6 SRSF4 STARD7 TAFA1 TES THPO USP9Y WNT2B XIRP2
Column: EMS117977-supplement-Supplementary_Data2.xlsx-6235_preselected_GeneSets-Unnamed_914
Caption: run the final BubbleMap analysis, we used a total of 24 selected gene sets (**Supplementary Data 2**)

Genes (42): ACTB AVPR1A CCKAR CCL3L3 CD3E CHRM2 CXCR4 DMPK DNAJC12 ECT2 ENPP5 EXOC1 EZH2 FECH FPGT GMFG GNA14 IL12B INSIG2 ITGA3 LEPR LIF LYN MAP3K13 MASP1 MBP MIS18A MTHFR NCR1 NEMP1 OTX2 PISD PRKACA PRL PROK2 PVALB SLC6A7 SMC3 TEX15 TIMM9 USP3 ZNF550
Column: EMS117977-supplement-Supplementary_Data2.xlsx-6235_preselected_GeneSets-Unnamed_915
Caption: run the final BubbleMap analysis, we used a total of 24 selected gene sets (**Supplementary Data 2**)

Genes (41): ANKLE2 ATP5F1E CACNB3 CARD10 CASZ1 CBX6 CD14 CDC25A COXFA4 CTSB DLG3 EFCAB10 EHHADH EIF4G1 HPS3 IKZF2 KCNN3 KRT86 LBP LTA MGAT2 MTURN MYO1G NOL3 OGFOD2 PCDH7 PGAM4 PLCB2 PRR7 RARRES2 SERPINA5 SFSWAP SLC1A4 SLC25A3 SNRPB SNRPB2 TDP1 TGFBI TJP2 WNT10B ZNF497
Column: EMS117977-supplement-Supplementary_Data2.xlsx-6235_preselected_GeneSets-Unnamed_916
Caption: run the final BubbleMap analysis, we used a total of 24 selected gene sets (**Supplementary Data 2**)

Genes (42): ALKBH4 ARHGEF11 ATP6AP2 CBX5 CDK6 CHST5 CKS2 CLASP1 CRIPTO3 CYP2A6 EFHC1 ERF FABP5 FABP7 FBXL22 FBXO32 FH GPX1 HIPK1 HOXA13 LTB MECOM MKS1 NDUFAF3 PIK3C3 PKIA PLCE1 PRRX1 RAD51 RALGDS RAVER1 RNF19B RXRA SIAH1 SMURF1 SOX7 TGIF1 TNF TNFSF14 ZAP70 ZNF574 ZNF837
Column: EMS117977-supplement-Supplementary_Data2.xlsx-6235_preselected_GeneSets-Unnamed_917
Caption: run the final BubbleMap analysis, we used a total of 24 selected gene sets (**Supplementary Data 2**)

Genes (42): ARHGEF17 ARL2BP ATXN7L2 B3GALT2 BARX2 C19orf33 CALHM2 CDKN1A CLDN12 CRH CYP2A7 DNAJB1 EIF2AK4 ENPP1 EPS15 FOXA2 FOXL2 IFNG IPO7 KCNJ6 MAT1A MBNL1 MDH1 MDK NAPEPLD PDE4D PIH1D2 PIP4P2 PPARGC1A PPP1R15A PRRX2 PTPN11 PTPRT SOX10 SP8 SRSF9 STK11 TBC1D15 TGM2 TNPO2 WWTR1 ZBTB45
Column: EMS117977-supplement-Supplementary_Data2.xlsx-6235_preselected_GeneSets-Unnamed_918
Caption: run the final BubbleMap analysis, we used a total of 24 selected gene sets (**Supplementary Data 2**)

Genes (41): AGRN ATP6V1H C9orf85 CARTPT CCR9 CDK1 CDK4 COMMD1 COX4I2 CYP2J2 ELANE FDX1 FOLR1 GLUD1 GPR88 KIR2DS2 KPNA6 MEGF10 MEIG1 NFKBIZ NUP37 NUP88 PDAP1 PFKFB4 PPP1R11 PRLHR PRNP RETREG1 RHBDD1 RNF40 RUFY1 SCN11A SIN3A SLC1A7 SLC49A4 SPRED1 STAB1 TIAM1 TXK VAMP4 ZNF592
Column: EMS117977-supplement-Supplementary_Data2.xlsx-6235_preselected_GeneSets-Unnamed_919
Caption: run the final BubbleMap analysis, we used a total of 24 selected gene sets (**Supplementary Data 2**)

Genes (39): ACAD8 CEBPA CRHR2 DNAJC21 EIF2B2 ENPP2 EPHA7 GAA GRIN1 GRM6 HIGD2A HMGA1 HOXC5 HSPD1 HYAL2 IFNA6 JAM3 KCNA3 KIR2DL5A LIAS MAN2B1 MCF2L MEGF11 MELK NDST3 NECTIN1 NFIB NOL3 P2RY14 PROX1 PTGER3 PTPRJ RAF1 SLC9C2 SMAP2 STARD13 TIAM2 VIM ZFYVE27
Column: EMS117977-supplement-Supplementary_Data2.xlsx-6235_preselected_GeneSets-Unnamed_920
Caption: run the final BubbleMap analysis, we used a total of 24 selected gene sets (**Supplementary Data 2**)

Genes (38): ACVR1C AHRR ATP6V0C ATP6V1A CDC42 CMAS EZR GOSR1 GPRC5C HOXA11 KIR2DS1 KIR2DS2 LCP1 LPL MEGF6 MNS1 NDUFS7 PGC PRCP RAB10 RNASEL RPUSD2 SCNN1B SLC11A1 SLC35B1 SLC43A3 SLC5A6 SOX2 STAT4 SUPT5H SVEP1 TAGLN2 TFB2M TGFBR1 TICAM2 TNFRSF21 TPMT VGF
Column: EMS117977-supplement-Supplementary_Data2.xlsx-6235_preselected_GeneSets-Unnamed_921
Caption: run the final BubbleMap analysis, we used a total of 24 selected gene sets (**Supplementary Data 2**)

Genes (37): ACSM3 ALLC ARHGAP6 CATSPER2 CCK CCL14 CHRNA1 CYP2E1 DNAAF2 DSCAM EDN1 EPN3 FAM13B GAB2 GFPT2 GRHL3 LAMTOR4 LRRK1 LUM MAN2C1 MED12L MEFV MEGF8 NARS2 NRG1 ODAM PFKP PLEK2 RAPGEF3 SFRP1 SOX14 TIMD4 TIPIN TMEM38B TMEM53 TSTD1 VIP
Column: EMS117977-supplement-Supplementary_Data2.xlsx-6235_preselected_GeneSets-Unnamed_922
Caption: run the final BubbleMap analysis, we used a total of 24 selected gene sets (**Supplementary Data 2**)

Genes (36): ABLIM1 ATP1B1 BCL3 BCL9L C8G CALD1 CNTN6 CNTNAP5 FAM131B GPC3 GRHL1 GRK2 IRF2 KCNN3 LHCGR MAPKAPK2 MEGF9 MRPL24 MRPL33 MTMR3 NDUFB6 NID1 PIK3R5 PLAT PLCB3 POLM PPM1D PRKAR1A RFTN1 SATB1 SCAMP3 STMN2 TBK1 TGFBR1 TOMM6 TPP2
Column: EMS117977-supplement-Supplementary_Data2.xlsx-6235_preselected_GeneSets-Unnamed_923
Caption: run the final BubbleMap analysis, we used a total of 24 selected gene sets (**Supplementary Data 2**)

Genes (38): ADIPOR1 ASB13 ATP5F1E ATP6V1E1 C2 CDC42EP4 CTNND2 DAPK2 DBF4B DRAP1 FER GALNT3 HNRNPM HOMER1 HPCAL1 HTRA2 KCNN2 MCM7 MCUB MST1 MUC13 MYD88 NCOA3 NMT2 NUP210L PCDH9 PGM5 PITX2 PPAN PRKCQ RAB14 REEP2 SATB2 SLAMF7 TLR1 USP2 UTRN ZPBP2
Column: EMS117977-supplement-Supplementary_Data2.xlsx-6235_preselected_GeneSets-Unnamed_924
Caption: run the final BubbleMap analysis, we used a total of 24 selected gene sets (**Supplementary Data 2**)

Genes (35): ARHGAP5 ARPC1A ATXN7L2 CA6 CD74 CNR2 CORO2A CTNND1 ECH1 GJA1 GNAT1 IARS2 ILRUN IRX4 KCNF1 KCNH1 LEMD1 LRRC41 MCAM NIPAL2 NNAT NPFF OR10J5 PAK1 POLD3 PPT2 PXK RFWD3 SLC8B1 SOCS2 THAP3 TIPE1 VIPAS39 VSNL1 WNT16
Column: EMS117977-supplement-Supplementary_Data2.xlsx-6235_preselected_GeneSets-Unnamed_925
Caption: run the final BubbleMap analysis, we used a total of 24 selected gene sets (**Supplementary Data 2**)

Genes (36): ACER2 ARL2BP ATP6V1E2 CD63 CDC73 CDK15 CHRM1 CHUK CIMIP5 DNAH2 DYNC1I2 EPHA8 FCER1G FOXRED2 GNAL GRPEL1 GTF2E2 HCRT LACTB ME3 MMP14 MRPS18A MRPS30 MSTN NOP2 OXTR PIK3CG POLL PTPRC SKAP1 SNX7 SRRM3 SUOX TCP11L2 THBS2 WNT11
Column: EMS117977-supplement-Supplementary_Data2.xlsx-6235_preselected_GeneSets-Unnamed_926
Caption: run the final BubbleMap analysis, we used a total of 24 selected gene sets (**Supplementary Data 2**)

Genes (36): ADAMTS19 AHSA1 B4GALT5 CCDC40 CCNB1 CD99L2 FDX1 GALNT7 H3C2 HGSNAT IQCF1 MMP23B MPG MRPL52 NENF NGF NIPSNAP1 NLRX1 NOS1 PAK4 RSAD2 SGO1 SLC2A13 SOX10 TBC1D21 TIMM9 TLR3 TMEM126A TMIGD1 TRAF2 TRIB2 UCN UQCRQ VWC2 WRAP53 ZFHX4
Column: EMS117977-supplement-Supplementary_Data2.xlsx-6235_preselected_GeneSets-Unnamed_927
Caption: run the final BubbleMap analysis, we used a total of 24 selected gene sets (**Supplementary Data 2**)

Genes (34): AFDN AIFM3 AMER1 B3GNT7 CARHSP1 CEBPG DAB2IP DHRS3 EGFR FMOD MAL2 MIB2 NDP NDUFS7 NIPSNAP3B NODAL NTRK2 P2RX7 PCDHGC3 PIGC RASSF10 RPS6KA3 SGK1 SIAE SLC12A9 SLC25A33 SLC29A2 SMDT1 SRPX2 ST3GAL3 STXBP1 TLR5 UBE2L3 XPO4
Column: EMS117977-supplement-Supplementary_Data2.xlsx-6235_preselected_GeneSets-Unnamed_928
Caption: run the final BubbleMap analysis, we used a total of 24 selected gene sets (**Supplementary Data 2**)

Genes (36): ACSM3 AHCY ANKRD44 BRCC3 CASP1 CDKN2D CLDN7 CSPG5 CTNND2 DRC1 DRD1 GAB1 IL1R1 KCNE1 KIF1B LCK LRMDA MADCAM1 NASP NR0B2 NRG1 OGG1 PADI3 PINK1 PPIF RAP2B SIGLEC7 SLC19A1 SNN SOX15 SURF1 TM6SF1 TOMM5 TRAT1 VRK2 ZBBX
Column: EMS117977-supplement-Supplementary_Data2.xlsx-6235_preselected_GeneSets-Unnamed_929
Caption: run the final BubbleMap analysis, we used a total of 24 selected gene sets (**Supplementary Data 2**)

Genes (35): AAMP ALPL ATP6V0A1 CALCRL CCL25 CDH15 CDYL DHFR DNAAF6 DPYSL5 ENPP1 GNA13 HPN IL5 ISG15 KITLG LILRA1 MCUB MOV10 MRPL41 NLK NRG2 OXCT1 P2RX1 PDLIM2 PHLDB2 PRDX3 PSMD8 SOCS5 SRSF11 TMCC2 VASN WNT7A ZBTB43 ZFHX4
Column: EMS117977-supplement-Supplementary_Data2.xlsx-6235_preselected_GeneSets-Unnamed_930
Caption: run the final BubbleMap analysis, we used a total of 24 selected gene sets (**Supplementary Data 2**)

Genes (36): ATP6V0E1 BLCAP CCL15 CDK2AP1 CDKL5 CNGA3 CYB5B CYP26B1 DALRD3 DARS1 DHRS11 DNMT3A EFEMP2 EMILIN1 FUCA1 IFNA4 KCNS3 KISS1R LAMB2 MAP4K5 MOSMO NFIX NRG3 NUDT12 PPP1R14C SHISA6 SLC8B1 SNU13 TLN1 TMEM106A TSC22D2 TSHB UNG UQCC3 WASF1 YIF1A
Column: EMS117977-supplement-Supplementary_Data2.xlsx-6235_preselected_GeneSets-Unnamed_931
Caption: run the final BubbleMap analysis, we used a total of 24 selected gene sets (**Supplementary Data 2**)

Genes (34): ABCG2 ABRAXAS1 ADGRB2 ATP11C ATP5MC2 ATP5MC3 CLDN16 CNTN2 DZANK1 GNA12 GOLPH3L HMOX1 KIAA2013 MPZ MRPS18A NKX2-1 NNT NRG4 NUP62 PCDH7 POLH POU3F4 PTEN PVALEF RBM38 RDH13 RPRM SOX1 SURF1 TCF7L1 TIMM8A TMEM120B TNK2 ZCRB1
Column: EMS117977-supplement-Supplementary_Data2.xlsx-6235_preselected_GeneSets-Unnamed_932
Caption: run the final BubbleMap analysis, we used a total of 24 selected gene sets (**Supplementary Data 2**)

Genes (36): AHNAK ANXA11 CLDN2 CNTNAP2 DDX3X DEPDC7 EML6 GOT1 GREM1 HLA-DPA1 HNRNPA1 HOXA10 IGL IL12RB1 INPP4A ITGAL KLF10 MLKL MPG NINJ1 NME1 NRTN PAM POM121C POU2AF1 POU3F3 PTH2R RAD1 RSPO3 SHQ1 SNF8 SPRR2A TMEM131L TNFRSF11A TPR TRIM15
Column: EMS117977-supplement-Supplementary_Data2.xlsx-6235_preselected_GeneSets-Unnamed_933
Caption: run the final BubbleMap analysis, we used a total of 24 selected gene sets (**Supplementary Data 2**)

Genes (35): CALU CNTN4 CPA2 CTRC CXCL5 ECI1 ENO3 ENTPD7 FRMPD2 GBP7 GPR17 GYS2 ITGB7 ITPR3 KCNH1 MACROD1 MAPKAPK3 MCU MTFR1 MYBPH MYOG NLRP1 NTF3 PLEKHB2 PNPLA8 PPIF RABL6 RNF181 SLC25A13 SMAD3 TAF9 TMEM132A TMSB10 VAX2 YWHAQ
Column: EMS117977-supplement-Supplementary_Data2.xlsx-6235_preselected_GeneSets-Unnamed_934
Caption: run the final BubbleMap analysis, we used a total of 24 selected gene sets (**Supplementary Data 2**)

Genes (35): ACOT2 ADH1C ADRA1A ANKLE1 ANKRD53 AQP3 BRME1 CALCRL CNNM2 CRYM DNAJC30 EGFR EPN2 EVL FH GAP43 IL1RAPL1 IRF8 ITPR1 LRIG3 LZTR1 MYLK NOL4 NTF4 P2RX2 RUNX1T1 SEC22B SFTPD SLC29A2 SPPL2B TIAL1 TMEM108 TMEM132C TNFRSF19 VCAM1
Column: EMS117977-supplement-Supplementary_Data2.xlsx-6235_preselected_GeneSets-Unnamed_935
Caption: run the final BubbleMap analysis, we used a total of 24 selected gene sets (**Supplementary Data 2**)

Genes (35): ACVR1 AGK AKAP7 ANXA2 APBB1IP ATP5PO ATP6V1G2 CEP95 CYP2A6 DHRS11 EDN3 FN1 GMIP ITPR2 KCNN4 LTV1 MARCHF4 MARCKSL1 MSH6 NIT2 OSM POLA1 POU3F2 PPP1R12A PRDX1 PRKAR2A PRKCZ RBP2 RPLP1 SKAP2 SNRPA TET3 TMEM141 TP63 VPS11
Column: EMS117977-supplement-Supplementary_Data2.xlsx-6235_preselected_GeneSets-Unnamed_936
Caption: run the final BubbleMap analysis, we used a total of 24 selected gene sets (**Supplementary Data 2**)

Genes (36): ABCB7 ALDH1B1 ANGPTL4 ATP6V0A1 CREBL2 DMAC2L DSE ELOB FZD10 FZD6 GCC2 HDAC2 HLA-DRB5 IFNA5 IRX6 LRP6 MPP2 MUS81 OSBPL6 PDGFA PLAUR PLET1 POU3F1 POU3F4 PRPS2 RAG1 S100B SKAP1 SLC27A3 SLC44A1 STMN3 TLX2 TMEM150B TSPAN3 UQCC3 XRCC1
Column: EMS117977-supplement-Supplementary_Data2.xlsx-6235_preselected_GeneSets-Unnamed_937
Caption: run the final BubbleMap analysis, we used a total of 24 selected gene sets (**Supplementary Data 2**)

Genes (34): ABHD10 ADRA2C APCS CACHD1 CNTNAP5 DNAH6 DPCD ETS2 EXOSC5 HLA-DRB1 INHBB IRX4 ITGAD LXN MAB21L3 MRPL24 OMP PDGFB PLAG1 PRDM12 PRNP PRPS1 RPS6KA4 SERPINB6 SLAIN1 SOD1 SRCIN1 STING1 SYN2 TIGIT TLR4 TMEM150C TNPO2 WNT5A
Column: EMS117977-supplement-Supplementary_Data2.xlsx-6235_preselected_GeneSets-Unnamed_938
Caption: run the final BubbleMap analysis, we used a total of 24 selected gene sets (**Supplementary Data 2**)

Genes (34): ALDH1A2 AP1M1 CD44 DCTN6 DKK2 DNAH12 DNMT3B ECI2 ERI2 F11R FN1 GAPDH GLB1L3 GNS GRSF1 HILPDA HJV KCTD10 LDB3 MAF MRPL37 MRPS23 PDGFC PECR PEX14 PPARGC1B RP1 SLAIN1 SLC38A5 SMYD1 SPPL2B SYNPO TMEM151B VDAC2
Column: EMS117977-supplement-Supplementary_Data2.xlsx-6235_preselected_GeneSets-Unnamed_939
Caption: run the final BubbleMap analysis, we used a total of 24 selected gene sets (**Supplementary Data 2**)

Genes (35): ACAD8 ACTB AMBRA1 ANKRD1 AP5M1 ARID5A BDH2 CHST7 CYP2F1 DPH1 ERBIN ERG GABRR1 GHRHR GRK5 ITGA4 ITPR1 KCNE1 LAMTOR2 LDB2 MAT1A MEFV MTMR8 NDN ORC2 OSTC PDGFD SCP2 SLC38A2 SORCS1 SPG21 TMED3 TMEM176A TRIM8 UAP1
Column: EMS117977-supplement-Supplementary_Data2.xlsx-6235_preselected_GeneSets-Unnamed_940
Caption: run the final BubbleMap analysis, we used a total of 24 selected gene sets (**Supplementary Data 2**)

Genes (35): AFTPH AKIRIN2 ANKEF1 ATIC ATP1B3 BMP1 CFHR1 DCLRE1C DNA2 DNAJC15 IL10 MAPK14 NMS OPN1LW PF4 PIGR PPIC PSMD12 PTPN11 SERPINB3 SLC2A1 SLCO1A2 SNX17 SORD SPAG7 SRC STAT6 TASP1 TFAP4 TMEM176B TNFSF4 VEZF1 VIM WWTR1 ZFP91
Column: EMS117977-supplement-Supplementary_Data2.xlsx-6235_preselected_GeneSets-Unnamed_941
Caption: run the final BubbleMap analysis, we used a total of 24 selected gene sets (**Supplementary Data 2**)

Genes (35): ABHD14B ACOXL AKIRIN2 AP4S1 B3GALT2 BBC3 BCAP31 C1QTNF3 CDK11B CPSF7 DCAF13 DCN DNAJA3 DRP2 EIF5A GBP3 GNG8 IFNA6 ISCA1 KLK2 LCOR MGAT2 ONECUT1 OSBPL8 PF4V1 PSAT1 PYCARD SDC2 SIGLEC7 SMYD3 SOBP TLR6 TMEM238 VAV1 VAX1
Column: EMS117977-supplement-Supplementary_Data2.xlsx-6235_preselected_GeneSets-Unnamed_942
Caption: run the final BubbleMap analysis, we used a total of 24 selected gene sets (**Supplementary Data 2**)

Genes (35): AASDHPPT ANAPC13 AQP2 CFHR2 COX4I1 CSPG5 CTR9 DEFB132 EDNRB ELOF1 FBXO43 HABP4 HDHD2 IL36A KLF4 NR3C1 OSCP1 OVCH2 PGF PGM3 POLR1B PRELID3B RAB36 RNF43 SCRN1 SEMA5A SMC6 SNTG2 SON SORD TMEM25 TMEM59 TXNIP YME1L1 ZAP70
Column: EMS117977-supplement-Supplementary_Data2.xlsx-6235_preselected_GeneSets-Unnamed_943
Caption: run the final BubbleMap analysis, we used a total of 24 selected gene sets (**Supplementary Data 2**)

Genes (34): ABCC1 ACADS ACSL4 AHCYL1 APBB2 BDKRB1 CALM2 CARTPT CCDC93 CHD2 CLMN COX8C DAGLB FRRS1 GCAT HRAS IL37 MRPL17 NRL OSBPL6 PANK1 PDK2 PIK3IP1 PPM1B RFC4 SACS SBK1 SERPINF2 SMAP2 SNRPB2 SPARC TCEAL7 TMEM51 TSPO
Column: EMS117977-supplement-Supplementary_Data2.xlsx-6235_preselected_GeneSets-Unnamed_944
Caption: run the final BubbleMap analysis, we used a total of 24 selected gene sets (**Supplementary Data 2**)

Genes (33): ADRA2B APOC2 BHLHE40 BRI3BP C1QL2 COPZ1 CXCL9 DCX DEGS1 DNAAF2 DPF1 FBXO4 FHL1 FIS1 GABRD H2AC25 IGF1 IL38 IPO8 ITGA10 KLK1 KPNA6 LGALS3BP NPRL2 PICALM PPBP ROBO3 SESN1 TMEM52B TNFRSF1A TOMM70 TP63 ZNF438
Column: EMS117977-supplement-Supplementary_Data2.xlsx-6235_preselected_GeneSets-Unnamed_945
Caption: run the final BubbleMap analysis, we used a total of 24 selected gene sets (**Supplementary Data 2**)

Paper: PMC7610367 (part 36 of 42)
